Gene lists read by software from the paper's tables and supplementary files (Rummagene). Names were converted to human gene symbols, whatever the organism studied; row order is not kept.

Genes (755): ABCA1, ABCB1, ABCB4, ABCB9, ABCC6, ABCG5, ABCG8, ABHD8, ACTR3, ADAM19, ADH1A, ADORA1, ADORA2A, ADRA2B, AFP, AFTPH, AGER, AGT, AHCTF1, AICDA, AIM2, AKR1C1, ALAS1, ALOX12, ALOX5, AMACR, AMH, ANGPT1, ANKRD1, AP1S2, APBB1IP, APOBEC2, APOBEC3A, APOC3, APOD, APOE, APP, AQP4, AQP9, AR, ARF3, ARFRP1, ARHGAP4, ARHGEF2, ARHGEF39, ARL1, ARL6IP5, ART1, ASGR2, ASPH, ASS1, ATF6, ATG101, ATP1A2, ATP5MC1, ATRX, B2M, BACE1, BAG6, BAX, BAZ1B, BCL2, BCL2A1, BCL2L1, BCL2L11, BCL3, BCL6, BDKRB1, BDNF, BGN, BLNK, BMI1, BMP2, BMP4, BNIP1, BNIP3, BPI, BRCA2, BTG2, BTK, C2CD4A, C3, C4A, C4BPA, CA11, CALCA, CALCB, CAPZA1, CASP4, CAT, CAV1, CCL1, CCL15, CCL17, CCL19, CCL2, CCL20, CCL21, CCL22, CCL23, CCL26, CCL28, CCL3, CCL4, CCL5, CCL7, CCN2, CCND1, CCND2, CCND3, CCNL1, CCR1, CCR5, CCR7, CCRL2, CD209, CD274, CD37, CD38, CD3G, CD40, CD40LG, CD44, CD48, CD55, CD58, CD69, CD80, CD83, CD86, CDCA7L, CDH15, CDK6, CDKN1A, CDX1, CEBPD, CFAP298, CFB, CFLAR, CHI3L1, CHI3L2, CIDEA, CLCN1, CLDN2, CLEC10A, COL1A2, COX4I1, CR2, CREB1, CREB3, CRP, CRYBA1, CSF1, CSF1R, CSF2, CSF2RA, CSF3, CST7, CTSB, CTSC, CTSL, CXCL1, CXCL10, CXCL11, CXCL16, CXCL2, CXCL3, CXCL5, CXCL6, CXCL8, CXCL9, CXCR2, CXCR4, CXCR5, CYB5A, CYP19A1, CYP27B1, CYP2E1, CYP51A1, CYP7B1, CYREN, DBI, DBP, DCTN4, DDX21, DDX31, DDX47, DEFB4A, DGCR6L, DGUOK, DHRS12, DIO2, DIS3, DMAP1, DMP1, DNASE1L2, DPP3, DPYD, DR1, DUSP1, E2F3, EBI3, ECE1, EDN1, EFEMP2, EFNB1, EGFR, EGR1, EIF2S3, ELF3, ELK1, ELP2, EMP3, ENG, ENO2, EPHA1, EPO, ERAP1, ERBB2, ERBIN, ERCC1, ERVW-1, EXTL2, F11R, F13A1, F3, F8, FABP6, FAS, FASLG, FCAMR, FCAR, FCER2, FCF1, FCGRT, FEN1, FERMT3, FGF8, FHL3, FIBP, FLOT1, FN1, FOS, FSTL3, FTH1, FUT4, G6PC1, G6PD, GABPB2, GAD1, GADD45A, GADD45B, GAS1, GAS6, GATA3, GBP1, GCLC, GCLM, GCNT1, GDF5, GINS1, GJB1, GNA15, GNAI2, GNG5, GNL1, GNRH2, GOLPH3L, GPR132, GPR84, GPX1, GRIN1, GRIN2A, GRM2, GSTP1, GTF3C4, GTPBP4, GUCY1A2, GYPC, GZMB, H4C12, H4C9, HADHA, HAMP, HAS1, HBE1, HBZ, HCST, HGF, HIF1A, HLA-A, HLA-B, HLA-F, HLA-G, HMGN1, HMGN4, HMOX1, HNMT, HOXA7, HOXA9, HPSE, HSD11B2, HSD17B8, HSP90AA1, HSP90AB1, HSPA1B, HSPA4L, ICAM1, ICAM3, ICAM4, ICOS, IDO1, IER2, IER3, IFI44L, IFNAR2, IFNB1, IFNG, IFNGR1, IFNGR2, IFT74, IGF1, IGF2, IGFBP1, IGFBP2, IGFLR1, IL10, IL10RB, IL11, IL11RA, IL12A, IL12B, IL13, IL13RA1, IL15, IL17A, IL18BP, IL1A, IL1B, IL1R1, IL1R2, IL1RAP, IL1RN, IL2, IL23A, IL27, IL27RA, IL2RA, IL2RG, IL32, IL36G, IL4R, IL6, IL6ST, IL9, ILK, INHBA, INHBE, IRF1, IRF2, IRF4, IRF7, ITGA5, ITGAX, ITSN2, IVNS1ABP, JUN, JUNB, KCNK5, KCNN2, KDM6B, KIAA0319, KISS1, KITLG, KLF10, KLF15, KLK3, KLRC2, KNL1, KRT15, KRT3, KRT5, KRT6B, LAGE3, LAMB2, LAMTOR2, LBP, LCN2, LEF1, LGALS1, LGALS3, LIM2, LIMK1, LIPG, LIPT1, LMNA, LRRC19, LRSAM1, LTA, LTB, LTF, LYZ, MADCAM1, MAN2B1, MAP4K1, MAPK6, MASTL, MBP, MCCC2, MDH1, MDK, MEF2B, MEPCE, MID1IP1, MIS18A, MLLT10, MMAB, MMP1, MMP19, MMP3, MMP8, MMP9, MRPL30, MRPL34, MRPS7, MT3, MTF2, MTHFR, MUC2, MVP, MX1, MX2, MYB, MYC, MYLK, MYOZ1, NAF1, NAP1L1, NAPA, NCAM1, NCR1, NDUFAF4, NECAP2, NFATC2, NFKB1, NFKB2, NFKBIA, NFKBIB, NFKBIE, NFKBIZ, NGF, NKG7, NLRP2, NME1, NOC3L, NOD2, NOLC1, NOS1, NOS2, NOVA1, NOX1, NPY1R, NQO1, NR1D1, NR3C1, NR4A2, NRAS, NRG1, NRXN3, NUAK2, NUF2, NUP107, OAS3, OAZ1, OAZ2, OLR1, OPN1SW, OPRD1, OPRM1, ORC1, ORM1, ORMDL1, OXTR, P4HA1, PAFAH2, PAK4, PALM, PAN2, PAX8, PDE6D, PDE7A, PDGFB, PDGFRA, PDGFRB, PDYN, PENK, PEX13, PEX2, PGK1, PGLYRP1, PGR, PHLDA1, PI3, PIGF, PIGR, PIGV, PIK3CA, PILRA, PILRB, PIM1, PKM, PLAT, PLAU, PLCD1, PLK1, PLK3, PLXNB1, PMAIP1, PMS1, POLB, POLD4, POLR1C, POLR2A, POLR3E, POMC, PPCS, PPFIBP1, PPP1R15B, PPP1R3B, PPP5C, PRDM1, PRDM11, PRDM8, PRF1, PRKAB2, PRKACA, PRKCD, PRL, PSMB9, PSME1, PSME2, PTAFR, PTEN, PTGDS, PTGES, PTGIS, PTGS1, PTGS2, PTHLH, PTPN1, PTPN13, PTPN7, PTS, PTX3, PYCARD, QTRT2, RAB29, RABL2A, RABL2B, RAC2, RACK1, RAG1, RAG2, RB1, RB1CC1, RBBP4, RDH5, REL, RELB, REV3L, RFXANK, RGCC, RGL1, RGS2, RIPK2, RND1, RNF4, RPL27A, RPL39, RPL39L, RPS28, RPS8, RRM2, RRP8, RS1, S100A10, S100A12, S100A3, S100A4, S100A6, S100A9, S100Z, SAA1, SAA2, SAT1, SCARB1, SCNN1A, SDC4, SDF2L1, SELE, SELENOS, SELENOW, SELP, SELPLG, SEMA7A, SENP2, SERPINA1, SERPINA2, SERPINA3, SERPINB1, SERPINB2, SERPINE1, SERPINE2, SFRP2, SH3BGRL, SIRT2, SKP2, SLAMF8, SLC11A2, SLC16A1, SLC1A3, SLC25A12, SLC30A7, SLC39A6, SLC3A2, SLC6A6, SLC7A1, SMPD1, SNAI1, SOD1, SOD2, SOX8, SOX9, SP7, SPARC, SPATA19, SPATA2, SPEF1, SPI1, SPP1, SQSTM1, SREBF2, SRF, SRSF2, ST6GAL1, ST8SIA1, STARD10, STAT1, STAT5A, STAT6, STXBP3, SUGCT, SUPV3L1, SVIL, SYNPO, TACR1, TAGLN2, TAP1, TAPBP, TATDN2, TBC1D19, TERT, TF, TFAP2A, TFDP3, TFE3, TFEC, TFF3, TFPI2, TGM1, TGM2, THBS1, THBS2, THBS4, TICAM1, TIFA, TIMP1, TJP2, TLN1, TLR2, TLR9, TMEM120A, TMEM141, TMEM258, TMEM53, TNC, TNF, TNFAIP2, TNFAIP3, TNFRSF10B, TNFRSF1A, TNFRSF1B, TNFRSF4, TNFRSF6B, TNFRSF9, TNFSF10, TNFSF13, TNFSF13B, TNFSF14, TNFSF15, TNIP1, TNIP3, TP53, TRAF1, TRAF2, TRAF3, TRAF3IP3, TRAPPC3, TRB, TREM1, TRIM16, TRIM31, TRPC1, TRPM2, TSC22D2, TTC17, TWIST1, TXNIP, TYRO3, UBE2H, UBE2L6, UBE2M, UCP2, UGGT1, UPK1B, UPP1, USP2, USP25, VAV1, VCAM1, VEGFC, VIM, VPS53, VSIG4, WBP4, WNT10B, WT1, XDH, XIAP, YIPF3, YME1L1, YWHAB, YY1, ZBTB11, ZCCHC4, ZDHHC6, ZFHX2, ZNF217, ZNF221, ZNF366, ZNF395, ZNF581, ZNF76, ZNHIT1, ZNRD2
Column: pone.0024402.s002.txt--G
Caption: al., [36], providing a combined total of 799 known and predicted NF-kB binding genes (**File S2**)  List of 799 genes with known or predicted NF-kB binding motifs within the 5′ promoter region. This list of 799 genes was constructed by combining lists of genes with known or predicted NF-kB binding motifs within their promoter regions from 3 separate sources: The online resource NF-kB.org (http://www.nf-kb.org) and from studies by Tian et al., [37] and Schreiber et al., [36].(TXT)  Click here for additional data file

Genes (186): ACTR3, ADAM19, ANKRD1, APOBEC2, APOBEC3A, APP, ASGR2, ASS1, ATP5MC1, ATRX, BCL2A1, BCL2L11, BCL3, BMP4, BTG2, C3, C4A, C4BPA, CA11, CASP4, CAV1, CCL2, CCL21, CCL26, CCL4, CCL5, CCL7, CCN2, CCNL1, CD40, CD44, CD48, CD69, CD83, CD86, CEBPD, CFB, COL1A2, CSF1, CSF1R, CSF2RA, CSF3, CTSC, CXCL10, CXCL16, CXCL2, CXCL5, CXCL8, CXCR4, DBP, DDX21, DEFB4A, DUSP1, EFEMP2, EGR1, ELF3, EMP3, ENG, F13A1, F3, FAS, FHL3, FN1, FOS, GADD45A, GADD45B, GAS1, GAS6, GNAI2, GPX1, GSTP1, GYPC, GZMB, HIF1A, HLA-A, HMOX1, HSD11B2, ICAM1, ICAM3, IER3, IFNAR2, IFNGR1, IFNGR2, IGF1, IGF2, IGFBP1, IL10, IL10RB, IL11RA, IL13, IL13RA1, IL18BP, IL1A, IL1B, IL1R1, IL1R2, IL1RAP, IL1RN, IL27RA, IL2RA, IL2RG, IL4R, IL6, IRF1, JUN, JUNB, KRT15, LAMB2, LEF1, LTF, LYZ, MBP, MMP1, MMP19, MVP, MX1, MX2, MYC, NFKB1, NFKB2, NFKBIA, NFKBIB, NFKBIE, NFKBIZ, NKG7, NOD2, NOLC1, NRG1, ORC1, PALM, PDGFRA, PDGFRB, PKM, PLAT, PLAU, POLR1C, POMC, PRDM1, PSMB9, PSME1, PSME2, PTGS1, PTGS2, PTPN1, PTX3, RBBP4, RELB, RGS2, RRM2, S100A12, S100A3, S100A9, SAA2, SDC4, SDF2L1, SELE, SELP, SERPINB1, SERPINE1, SFRP2, SLC11A2, SLC16A1, SLC1A3, SLC39A6, SLC7A1, SOD2, SPARC, SPI1, TAP1, TFPI2, THBS1, THBS4, TIFA, TIMP1, TLR2, TNC, TNF, TNFRSF10B, TNFRSF6B, TNFSF13B, TNIP1, TRAF3, TRAF3IP3, TXNIP, TYRO3, UPP1
Column: pone.0024402.s003.txt--NFkB
Caption: list of genes with either functional or predicted NF-kB sites in their promoters (19%) (**File S3**)  List of 259 genes from the original list of 1,383 genes differentially expressed following infestation of skin with P. ovis with known or predicted NF-kB binding motifs within the 5′ promoter region. This list describes the 259 genes with known or predicted NF-kB binding motifs within the 5′ promoter region that were also differentially expressed in sheep skin following infestation with P. ovis.(TXT)  Click here for additional data file

Genes (110): AATF, AHR, ATF3, ATRX, BARX2, BATF, BATF3, BCL11A, BCL2A1, BCL2L11, BCL3, BTG2, CALR, CEBPD, CREM, CRTC1, DAXX, DBP, E2F4, EFEMP2, EGR1, EGR3, ELF3, ELF5, ELK3, ELL2, ENO1, ESR1, ETS1, ETS2, ETV1, FOS, GATA6, HCLS1, HEY1, HIF1A, HIVEP2, HOXC13, HOXC6, HOXD4, ID4, IFI16, IFITM1, IFNAR2, ILF3, IRF1, IRF2BP2, IRF5, IRF8, IRF9, JUN, JUNB, JUND, KLF11, KLF4, KLF9, LEF1, LITAF, LMO2, MEF2C, MEOX1, MYBBP1A, MYC, MYCN, NFIA, NFIB, NFKB1, NFKB2, NFKBIA, NFKBIB, NFKBIE, NFKBIZ, NMI, NOSTRIN, NR2F1, NR2F2, NR3C2, NR4A1, PAF1, PBX1, PER1, POLD3, PPARG, PRDM1, PRRX1, RCAN1, RCL1, RELB, RUNX1, S1PR3, SMARCA2, SP100, SP110, SP140, SPI1, STAT3, TAF9, TCEA3, TEAD4, TFB2M, TRIM10, TRIM2, TRIM6, TRIM6-TRIM34, TSC22D3, XBP1, ZFP36, ZNF277, ZNF652, ZSCAN26
Column: pone.0024402.s001.docx-0-Gene_Symbol
Caption: was available with the functional annotation of either transcription factor or transcriptional regulator (∼11%) (**File S1**)  Detailed description of the 151 putative transcription factor genes from the original list of 1,383 (with annotation available) differentially expressed in ovine skin following infestation with P. ovis . (DOCX)  Click here for additional data file

Paper: PMC3168495
